Paper: PMC7902768
Gene lists read by software from the paper's tables and supplementary files (Rummagene). Names were converted to human gene symbols, whatever the organism studied; row order is not kept.

Column: Table_3.DOCX-0-Subpopulation_groups
Caption: and average distances (expected heterozygosity) among individuals in the same subpopulations was also assigned (**Supplementary Table 3**)  Click here for additional data file
Genes (6): BAG6, C6orf47, CLIC1, GPANK1, MSH5, PRB3
